Paper: PMC7592643
Source: Rummagene, which extracts columns of genes from supplementary tables. Genes are given as human symbols even where the study used another organism, and not in the table's order.

Column: EJE-20-0275.nxml--Gene
Caption: in PHEX could be detected beforehand, were also examined with the NGS method (P1-P3; **Table 3**)  Variants found in patients 1–3 without proven PHEX-mutationPHEXDMP1ENPP1FAM20CSLC34A3
Genes (5): DMP1, ENPP1, FAM20C, PHEX, SLC34A3

Column: supplementary_table_1.xls-Amplicons_of_the_HR-Panel-Gene
Caption: Supplementary Table 1: Amplicons of the HR-Panel. Chromosomal positions are described according to GRCh37/hg19
Genes (11): CLCN5, DMP1, ENPP1, FAM20C, FGF23, FGFR1, KL, NHERF1, PHEX, SLC34A1, SLC34A3

Column: supplementary_table_3.xls-Tabelle1-Gene
Caption: Supplementary Table 3: Primer sequences used for Sanger sequencing of homopolymer stretches. Within KL, one amplicon detects two homopolymer stretches
Genes (8): DMP1, ENPP1, FAM20C, KL, NHERF1, PHEX, SLC34A1, SLC34A3
